Source: Rummagene, which extracts columns of genes from supplementary tables. Genes are given as human symbols even where the study used another organism, and not in the table's order.

Genes (181): MMP8, GCK, CCR1, PRSS1, LGALS3, DRD3, FLT1, SLC22A2, ATM, CCL2, DRD2, ALDH2, FN1, LPL, LTA4H, FABP4, HNF4A, E2F1, PTPN6, PPARD, PTGS1, CAT, CYP2C9, TNF, CDKN2A, KNG1, GJA1, PRKCA, FABP1, AGTR1, BCHE, HSD11B2, PPARG, NCF1, MAPK1, GSTM1, G6PD, CTSB, GCG, CYP3A4, TRPC6, STAT3, CXCR4, SORD, MMP2, FGF2, CCR2, EDN1, MAPK8, GSK3B, IL6, CREB1, PTPN1, AKR1B1, PIK3CD, STAT1, CYP24A1, MMP10, PPARA, GLP1R, EDNRA, NOS3, MMP12, HDAC4, CAV1, SERPINE1, SYK, ALOX12, MPO, PIK3CA, PIK3CB, AKR1A1, PLG, NR3C2, DPP4, BCL2, UGT2B7, NUAK1, MAP3K5, TNFRSF11B, REN, ACVRL1, SIRT1, NFE2L2, THBD, FASLG, SPP1, NOS1, PTEN, ACE, PRKCE, BDKRB1, MMP3, BRD2, SLC2A1, ATP5F1B, TIMP2, RBP4, IGF2, NOS2, EGF, SELL, HPGDS, MAP2K2, AXL, VEGFA, JAK1, DAPK2, TGFBR1, CXCL10, ICAM1, CNR1, CYP2C19, BMP2, KDR, VDR, TKT, MAPK3, ROCK1, SPHK1, HPSE, HTR2A, ADAM10, HSPA5, EZH2, SLC22A12, ECE1, CETP, KLK1, IL1A, IL10, SLC5A4, EGFR, ESR1, CXCL11, SLPI, MMP7, MIF, IGF1R, KCNQ1, INSR, ABCB1, JUN, NOX4, SHBG, F5, INPPL1, HIF1A, MMP9, MMP1, CES1, UTS2R, CTNNB1, CXCL8, SCD, SLC5A2, PON1, CCR5, SELP, AKT1, BACE1, PIK3CG, NTRK1, TIMP1, RELA, NR1H3, ITGB3, ABCG2, EPHX2, SOD1, NR1H4, CALCRL, PTK2B, SGK1, MAPK14, JAK2, PTGS2, PRKCB, TGFB1, CYP11B2, ADAM17
Column: ECAM2021-6623010.nxml--Common_name
Caption: ≥ 2 times of the median, closeness centrality ≥ median, betweenness centrality ≥ median” (**Table 3**)  Thirty key targets obtained by network topology analysisPIK3CASTAT3AKT1KNG1VEGFAJUNMAPK3MAPK1EGFEDN1EGFRJAK1IL6CXCL8RELAFN1JAK2CTNNB1TNFTGFB1MMP9CXCR4TIMP1MAPK14BDKRB1PIK3CBMAPK8ITGB3CCR5PLG

Genes (30): STAT3, EGF, MAPK3, PIK3CB, FN1, JAK1, KNG1, ITGB3, MMP9, RELA, BDKRB1, CCR5, CTNNB1, IL6, VEGFA, JUN, JAK2, PLG, TIMP1, PIK3CA, MAPK1, TGFB1, EGFR, MAPK14, TNF, CXCR4, MAPK8, EDN1, AKT1, CXCL8
Column: ECAM2021-6623010.nxml--Node

Paper: PMC8081615
